Source: Rummagene, which extracts columns of genes from supplementary tables. Genes are given as human symbols even where the study used another organism, and not in the table's order.

Genes (37): CD36, MPO, BCL2, PTGS1, CDC25A, KLRB1, BIRC5, SELP, HSPA6, IL1A, PF4, LIF, MAPK12, IL1B, NCF1, MMP13, PPBP, CCNE1, MMP3, CCL19, CCL3, CXCL1, NGFR, IL1RN, NOX4, PRKCB, GDF15, E2F1, VEGFA, CXCL5, IL10, CXCL8, FOSL1, BMP6, CD40LG, MET, IL2
Column: IJOG-2025-8412254.nxml-Table_1-Gene

Paper: PMC12714093
